Gene lists read by software from the paper's tables and supplementary files (Rummagene). Names were converted to human gene symbols, whatever the organism studied; row order is not kept.

Genes (8): PDK4, GSK3B, PTK2B, EGFR, AKT1, NTRK3, OCA2, SRC
Column: main.nxml--Protein_name
Caption: **Table 9**  Peptides in “regulation of apoptotic processes” showing opposite differential phosphorylation relative to control in challenge and BG+MPTP valuePAK4SRCETS1AKT1PPARGGSK3AGSK3BSTA5BAAPK1PDK4

Genes (9): OCA2, PPARG, ETS1, AKT1, GSK3B, GSK3A, PDK4, PAK4, SRC
Column: main.nxml--ProteinName

Genes (52): PIM1, PIM2, PRDX2, TAOK1, GSK3B, EGFR, PAK4, PIM3, SRC, STAT3, PDIA3, SOCS3, PTEN, FLT3, STAR, FGFR2, IL12B, RAF1, PTK2B, NTRK1, NGEF, ETS1, AKT1, PAK1, SMAD3, ARRB1, NCOA1, JAK2, CCN2, HDAC4, TRAF6, IGFBP3, GSK3A, CREB1, LDHA, HCLS1, CDK1, PPARG, PDK4, ARRB2, ACSL5, CD44, FGFR3, RAG1, PTK2, RAC1, PDPK1, TLR3, BTK, HIF1A, NFKB1, SKI
Column: mmc2.docx-0-Peptides_associated_with_regulation_of_apoptotic_processes_with_differing_phosphorylation_status_relative_to_control_between_Challenge_and_BG_MPT_1
Caption: Supplementary Table 2

Genes (35): SOCS3, NFKB1, PTK2, JAK2, STAT3, EGFR, RAG1, TRAF6, PTEN, PTK2B, ABL2, MET, NTRK3, FGFR2, AKT1, CDK1, ARRB2, CD44, PRDX2, PDPK1, CRHR1, PPARA, ARRB1, STAR, PIM3, PIM1, SRC, NTRK1, CASP3, PDK4, BIRC3, GSK3B, HCLS1, PIM2, CCN2
Column: mmc1.docx-0-Peptides_associated_with_negative_regulation_of_cell_death_with_differing_phosphorylation_status_relative_to_control_between_Challenge_and_BG_MPT_1
Caption: Supplementary Table 1

Paper: PMC7597693
